Paper: PMC10360188
Gene lists read by software from the paper's tables and supplementary files (Rummagene). Names were converted to human gene symbols, whatever the organism studied; row order is not kept.

Column: fimmu-14-1196033.pdf-1-Receptor
Genes (7): CCR8, CXCR2, CCR5, CX3CR1, CXCR1, CCR2, CCR1
